Paper: PMC11570947
Gene lists read by software from the paper's tables and supplementary files (Rummagene). Names were converted to human gene symbols, whatever the organism studied; row order is not kept.

Column: main.nxml-Table_1-Transgene
Genes (10): GAN, GCDH, GBA1, GALC, ARSA, GLB1, DDC, SGSH, ASPA, MECP2

Column: main.nxml-Table_2-Transgene
Genes (8): ARSA, SCN1A, GAN, ASPA, GLB1, TPP1, GCDH, GALC
